Source: Rummagene, which extracts columns of genes from supplementary tables. Genes are given as human symbols even where the study used another organism, and not in the table's order.

Genes (48): JHY, PTPRG, TEAD4, TACR3, TGFBRAP1, SUGCT, SULT1A1, LTBP1, ICE2, CEP70, SPOCD1, MEMO1, DNM3, ORM1, RGS5, GPR139, CSMD3, ZNF385B, FOXN3, GPR83, ESR1, PKNOX2, TULP3, MAGI2, ETNK2, GSS, CAP2, TRPC7, KIF18A, USP8, GREB1, TTC27, DNMBP, CDC37L1, NT5C2, TCF12, PEX2, YY1AP1, RIMBP2, CACNA1D, SKOR2, LEPR, PDE2A, MBNL1, SULT2A1, KISS1, BBX, VENTX
Column: elife-58914-supp1.xlsx-Table_2-Unnamed_9
Caption: the study population consisted of 161,268 males with an average CFT of 0.210 nmol/L (**Supplementary file 1**)  Supplementary Tables.Table 1. Characteristics at recruitment for study population of males from UK Biobank cohort study Table 2. Independent genetic variants associated with calculated free testosterone (CFT) at genome-wide significance (p<5×10-8) and not associated with sex hormone-binding globulin in males Table 3. Results of Mendelian randomization analysis using Egger regression for 22 a priori outcomes relevant to testosterone treatment Table 4. Results of Mendelian randomization analysis using MR-RAPS for effect of CFT on 22 a priori outcomes relevant to testosterone treatment Table 5. Results of Mendelian randomization analysis using MR-PRESSO for effect of CFT on 22 a priori outcomes relevant to testosterone treatment Table 6. Associations of genetically-predicted CFT for 439 health outcomes across the human phenome excluding individuals on antihypertensive medication Table 7. Associations of genetically-predicted CFT for 439 health outcomes across the human phenome excluding individuals on cholesterol-lowering medication Table 8. Independent genetic variants associated with total testosterone at genome-wide significance (p<5×10-8) and not associated with sex hormone-binding globulin in 175,421 males from UK Biobank Table 9. All Mendelian randomization analyses of total testosterone on 22 a priori outcomes Table 10. Associations of genetically-predicted total testosterone for 439 health outcomes across the human phenome. Table 11. Definitions for 22 health outcomes with suspected relevance with testosterone treatment Table 12. Definitions for 439 phenome-wide health outcomes Figure 1. Screenshot of options shown to male UK Biobank participants for selection of hair/baldness pattern

Genes (27): GPR83, JHY, ZNF385B, PKNOX2, GPR139, NRIP2, FOXN3, RIMBP2, UGT1A4, KISS1, ZNF280D, SULT1A1, LTBP1, TRPC7, TEAD4, PEX2, TACR3, SKOR2, MEMO1, CEP70, MBNL1, DNM3, RGS5, ESR1, SUGCT, SLC9B2, LEPR
Column: elife-58914-supp1.xlsx-Table_8-Unnamed_9

Paper: PMC7591257
